Paper: PMC6055305
Source: Rummagene, which extracts columns of genes from supplementary tables. Genes are given as human symbols even where the study used another organism, and not in the table's order.

Column: erc-25-R467.nxml--Splicing_factor_RNA-binding_protein
Caption: spliceosome, such as deletions or amplifications, are commonly seen across breast cancer (Fig. 2; **Tables 1**)  Summary of spliceosome component genes and RNA-binding proteins found altered in breast cancerSF3B1SF3B3SRSF1SRSF2SRSF3SRSF4RBFOX2ESRP1RBM47LIN28A
Genes (10): SF3B1, SRSF3, SRSF2, SRSF4, SF3B3, RBM47, ESRP1, LIN28A, SRSF1, RBFOX2
